Paper: PMC12351396
Source: Rummagene, which extracts columns of genes from supplementary tables. Genes are given as human symbols even where the study used another organism, and not in the table's order.

Column: ALZ-21-e70579-s003.xlsx-Table_S4-Unnamed_2
Genes (1266): IRF8, RHOC, DDX25, CSNK2B, TFPI, RAB14, PIANP, NUDT16L1, FZD2, PICK1, ATG4C, RGS5, EFNB1, CD38, TLK1, SSPN, EEF1A1, ACOT8, IKBKG, COASY, FXR1, GRK2, ECI2, CHMP6, NMT1, HSPB3, CBX5, GPD1L, EDAR, UBL4A, KCNN1, DKK1, CDC42BPB, P3H1, SMAD1, PVRIG, JAK2, DLD, STAU2, EDF1, AGAP2, MANBA, PIR, NUBP1, CAMK2D, DUS3L, SKIL, DPY30, TNFRSF21, TCEA2, CCPG1, STK24, CDSN, MOCS3, AP4M1, EFS, GATD3, WNK1, RGS10, SPARC, RNF41, GFER, PDIA5, AGO3, PPIH, SNF8, HK3, HK1, ANKS3, SP6, HAGH, EHD4, DFFA, CPLX1, PYGL, CEL, CHKB, RAB21, PGP, GNB1, TRIM3, PABPN1, MTMR1, CCL1, UNC5B, KCTD7, TNNT3, NDRG4, HMGB1, HINT2, CXCL11, PKDCC, GDF10, KCTD6, ARF4, FST, SLBP, NUB1, PML, DOK1, BZW2, WDR5, ACTN4, ASNS, GSPT2, PSMD6, TRUB1, FGF7, RALA, UCHL5, QDPR, MCF2L, AP2A2, RWDD1, RPS6KA3, WFDC3, GALK1, TBCE, TANK, BAAT, BOLA1, CCL27, NXF1, HNRNPR, STX8, PDE3A, GATM, USO1, BOLA3, EGFL6, TBCC, MCTS1, RHOQ, COQ9, MYG1, CUL3, HHEX, EIF3B, RILP, TXNL1, BIN2, TBCA, NBR1, CAV2, VMAC, SYT6, CCDC9, NUDT9, ACADM, CCL17, AMOT, CSAG1, SULT2B1, TSLP, FKBP5, BRF1, TOMM20, LSM1, MRE11, DLG2, TSSC4, ELK3, SUGT1, TBK1, WDR26, MBNL1, BCAT2, CSMD1, RAC3, AP2B1, RFC4, CNTD1, UBE2N, BCL2A1, FERMT3, BRD2, MCEE, PTGR1, CUL4B, JAM2, IDI1, MPP7, PSG2, KLF9, HSCB, FGF6, KCNG4, HEBP1, G3BP2, TRIM9, VPS29, CWF19L1, RAB13, TESC, OSBP, GCH1, PRPF19, ARMC3, MDM2, E2F5, MMP17, ETFA, CNPY4, COL4A5, DDI1, IRAG1, CSN2, GSTA4, IER3, OVCA2, RACK1, ATG4A, DENR, EEF1D, FADD, EFHD2, CXCL17, NDP, RABL3, HAVCR2, ROCK2, SNX5, RGS4, DMC1, HMGCL, DAPK1, SUMO3, RTCA, NAA10, SMOC1, EGLN2, AIF1, SFTPD, CFC1, CILP, TARBP2, DDAH1, CRTC3, PPP1R2, SMAD2, VAV1, FHOD1, HEY1, TBCEL, DPH7, NAT14, DTX3L, ERH, SYNE2, DESI1, MYRF, LCK, UXS1, RBM3, CSMD2, DDX46, CMC4, HGD, MAPK14, RMI1, RBM24, SCARF1, CBX3, RNF25, LDHA, RGS8, KIF23, PKN1, RBBP6, TTC9, DHRS4, CBR4, SIRT5, IFIT2, LOXL3, IRF5, PABPC4, RIPK2, AREG, BIN3, LRP1B, MRM1, PNPT1, HCAR2, TOX3, EDIL3, RRAS, EIF5AL1, ABCF3, BTLA, IL3, ARL1, NHP2, NTAQ1, OXCT1, ABHD5, CD226, GDF15, DAPP1, AHSA1, RELT, NAP1L4, POU2AF1, UGDH, GMFG, BICD1, CIAO1, PECAM1, ESAM, PKP2, CPTP, SMTN, LSM12, EIF2S2, PLAAT4, PCNP, CNOT1, STK16, SERPINE1, TBL2, BRDT, STX1B, BTG2, HDAC4, SEMA6C, GMFB, UFD1, AVEN, TACO1, PEX26, ERN1, UCN3, WEE2, RAF1, HES6, FEV, UBL5, GLRX3, PRPF18, UBE2I, EED, XRCC4, MMP20, COPS5, SEZ6L, IVD, RGS3, CDK16, EEF1G, LRP5, SPG21, STUB1, TPK1, TACC3, PUDP, MEF2D, GNAQ, CAMK1, SUMO2, ANXA11, FOXP4, DCXR, GP1BA, TSEN34, RORB, FOXO1, DPH2, RAB38, ACLY, PRPS2, PAWR, ITSN1, GMPR2, SIRPG, HDHD2, PGAM4, MLX, CTRC, ARHGEF7, SYT17, SNX1, CRCP, DNM2, FLRT1, IKBKB, NSUN6, DBNL, CD69, DCUN1D5, PTPN6, ASCC1, RHOG, FGF16, PIN1, CSDC2, TSR3, PDIA6, NUDT3, STAT1, MMAB, FKBP3, DR1, PLA2G4A, BUD31, FCRL6, UBE2H, BAG6, SCPEP1, UTS2B, DLX4, RAD18, NT5M, CRYL1, TFAM, IL17F, KAT5, PDGFD, NEK7, ABHD4, GNAI3, LDLRAP1, NCK2, STYX, GSTK1, USH1C, PFDN2, STK10, FRZB, ARF1, AP1S2, RNF43, RAB31, GALE, KLC1, DECR1, NDE1, RASA1, PPCS, FGR, EVL, DAPK2, GNPNAT1, CRKL, CTBP1, CAMLG, MED28, LMO3, GRB10, PRPS1, HNF4A, UBA5, KLHL7, TCP11, EIF1, KTI12, ZNRF3, HNRNPF, SNX17, ACAT1, EXTL2, S100P, TXNIP, ARMC8, GIPC1, GOT2, PBRM1, PF4, PAK3, IFNA4, RTP4, DLG4, TNFSF14, SH2B3, UBE2Z, ADH5, LRP10, PYCR2, CDC37, CHEK1, PALM, PLOD3, SOD1, GPN1, PDRG1, TNFRSF14, TRIP10, MGMT, CSDE1, PDE1A, TEC, CNBP, GPX7, DPYS, MBD4, MYO6, RAB3D, ACTN1, TBCB, TYW5, GNE, PSG6, CAMK2B, CD55, MTHFS, ISCU, GID8, NME7, DIABLO, SPON2, SND1, NACA, ENAH, SBDS, NDC80, LEMD1, ENTPD1, RAB4A, GCDH, ACSF2, ARL6, SYK, ROR1, FIS1, FCGBP, KPNB1, TPSG1, RBM4, PDE6D, SRP19, CCL5, EHBP1, DDX1, PHGDH, PLD3, ACOX1, REEP2, G6PD, FLRT2, PPM1M, PTX3, PNKP, LECT2, TIPRL, TIMM23, CD47, NSF, RDH13, EIF2A, UBE2F, VSIG2, PNP, THEM4, DCTD, SNX12, ELK1, COX19, DPCD, PNPO, TNFRSF19, DCK, MYL9, LRPAP1, GFPT2, COX5A, EPHA7, CXCL14, PCDH8, TWF1, TCEA1, ELAVL1, ETV4, MAT2B, OTUB2, CINP, DUT, LY6D, S100A4, ATE1, DAPK3, NIT2, CD3E, TAPBP, MAPK3, DLX3, GPT, MIEF1, GOSR1, PLOD2, CD72, ACYP1, TMOD2, PSMG3, PDE5A, CETN3, HNRNPM, RHOB, ARAF, INPP5D, SMAD4, MKNK1, RAC1, PA2G4, ELMO2, PLCG1, SIAE, PAGR1, BCL7A, TCEAL1, GRAP, LYG2, SAXO6, PPA1, ZC3H8, CD8B, AMT, SNTB1, DHRS9, MAPK1, ADGRF1, CD2AP, FNBP1, NCALD, SIX6, EHD1, RPN2, RAB2B, CD48, COPB2, RCAN2, GNS, STMN3, PANK3, TIMM50, SYAP1, BTG1, LPIN1, G3BP1, STX12, GAS1, PBK, CNOT9, AGTPBP1, PDPK1, NCBP2, DDOST, ACBD6, PSIP1, PLPBP, BTK, ITM2A, EHD3, FAM3A, CD46, HES5, STMN2, HBD, FAHD1, FZD7, CPT1B, SPIN1, SPINT2, ZNF18, CLDN1, PIN4, NCAN, OXSR1, PRDM4, HPRT1, PLA1A, DLL4, ADH6, CAPS2, CMIP, GGA1, STX4, ABR, NT5C, PDCL3, MLANA, PURA, VGLL4, SFRP2, BHMT2, SRGAP2, SMAD5, UBA6, MZT2A, ARRB1, WIF1, LIMA1, COQ7, PTP4A3, ACE2, DLK2, PGPEP1, BRD4, GPI, RABL6, DLL1, PTGES2, VPS25, RAB2A, EEF1B2, MEP1A, STX10, PPME1, CGB2, TAF15, SCMH1, FOXM1, PSME2, FMR1, CD59, DYRK3, NMS, ACADS, TNFSF18, BUB1, CD22, GPHN, PHF3, RAB6B, MFRP, KLRC4, COXFA4L3, HINT1, MAFG, LACC1, ELK4, MED20, CANT1, NUTF2, TNFRSF13B, ADD2, NTAN1, GCNT4, CD80, MFGE8, TTC33, ELL, IDE, RPP40, ARL11, CAMK2A, RIGI, MANF, DECR2, NAA50, PXDN, CDKL2, KIAA0040, POLI, MTCP1, OSTF1, APLP2, HIBCH, IFNA5, KDSR, SCG3, PRKCA, TCEA3, GAB1, RGS18, MPI, RAB6A, LCAT, TRIM21, NFU1, FUT8, EIF3G, HEMK2, CPLX2, SNRPA, TIMP3, DPP4, RGS19, MIF, PLEK, SRPK1, CHAC2, SETD3, CRIPT, GMPPA, MED10, UBD, KDM4C, RNF31, NOSIP, TMED9, LYN, RDH16, CNN2, TCF4, MVK, MPZL2, DAB2, VSIG4, PSME1, TTC27, ALG2, RGS7, EIF3M, CD93, ASH2L, ATAD1, CLK2, TBPL1, LZIC, GFPT1, TTL, FGF8, HECW2, PDCD5, RHOT1, POP7, PFDN4, LYZL2, PTGR3, BRAF, AGO1, RAB5B, SMAD3, JAM3, FSD1, FGF4, EPN1, HSF1, LIN7B, TFB2M, WWP2, TMOD3, ARL6IP5, TNIP1, NMRK1, SPART, DEAF1, PTPRD, IFIT3, SNX27, CCNB2, HDAC6, LOC102724197, UBE3A, UBL7, CD34, TRPT1, AURKB, JUN, LRFN1, HBG2, BAD, HCLS1, ADK, ERP29, CD1A, MADCAM1, MYNN, SMC3, RAB3B, C21orf91, GRHPR, KIFBP, VPS4B, IL7, RAB5A, NMT2, PRG4, NUDT21, PPM1B, KEAP1, MAP2K1, VCX3A, UBE2W, FUBP1, RIC8A, AGR2, RUNX3, ISG15, MPZL1, GLRX2, FYN, GMEB2, LMO4, PRMT1, PRKACA, NCOA7, VPS4A, DDX6, PGM2, CD79A, RAB5C, RETNLB, FZD8, PAK4, BID, LGMN, DHH, ASAP2, GPR26, FLI1, NCBP1, PPIE, SPHK2, APEX1, CD37, SLC30A5, FSTL3, AAMDC, MYCBP, CAB39, CHMP3, HTRA2, DDHD2, ZW10, PPT1, DHX38, KHK, DRG1, SF3B4, RDH12, RAB8B, UBA1, LSM4, AGFG2, PABPC3, AIP, APTX, NCK1, EPHA6, ACSS3, JMJD6, NUMB, KDM1A, FIBP, EDA, LY86, SSNA1, GPCPD1, PRR16, PMVK, ITPKA, UBA7, S100A13, BEND6, DCUN1D3, MARK3, CRADD, FRG1, IRF6, FOXO3, FKBP7, NIP7, S100A6, KYAT3, CIRBP, IL24, LST1, STAT3, MEMO1, COA4, MAGI2, MITF, ATXN3, CNP, VAPA, PGAM2, WWOX, SNX3, C1orf116, HDHD3, SYT4, SUMO4, ARHGAP45, DTD2, CSK, PPIL1, ARL8B, NEFL, FOXP3, RPE, RWDD4, ACYP2, VWC2, FUBP3, CSNK1G2, MAGIX, BPHL, ASF1A, UFC1, MITD1, TWF2, STAU1, CBX1, TMUB1, IL34, METAP1, SDHB, STAT6, NHEJ1, CRPPA, MOB3B, TIMM10, ROR2, CLIC4, IGBP1, BAG1, IRAK4, PCBP3, EIF4H, ZPBP, SNX8, NMI, GBP6, CARD9, ARL3, CAND1, FXN, MYZAP, CBL, PSMD4, FAF2, CD9, CDC42BPA, PCBP1, CUL1, CSRP3, SUFU, GP5, KIF3C, ASPA, ASF1B, BAG4, SCO2, TFB1M, CLYBL, NTM, ECH1, AMPD2, SNRPD2, HNRNPD, UBAC1, PRR15, FLII, RAB4B, LIMD1, CD68, PTPA, CYLD, COCH, DOK2, VHLL, IDH3G, BACH1, CDC42SE1, ADPGK, WAS, SEPTIN5, SYNC, VLDLR, AACS, RAB1B, NR3C2, HDGF, UNC5C, DDX23, CALCR, TNFAIP3, FER, UBE2K, BCL2, AIFM1, UFM1, VSTM1, ARF6, PELI2, DNPEP, MEIS2, CDA, AXIN2, DERL1, WASL, SELENOM, SIRT2, WFDC2, IP6K1, NRBP1, FNTA, FOXO4, STK4, MID2, IL11, SNPH, WNK3, NAIF1, CPXM1, PI15, PLCG2, GP6, SGK3, KLHL2, ISOC1, ETS2, SEPTIN11, RNF8, WDR48, WWP1, SAP30, PDIA4, MAPK9, PLCD3, BTNL3, RRBP1, NAGK, NHERF1, RELB, MBNL2, PPM1F, PECR, TADA1, TPST2, RERG, C1QL2, YBX1, AP1G2, MAGOHB, DHX9, UCHL1, GOT1, SEPTIN1, IL15, SYF2, CDK2, VPS53, FKBP2, SSU72, SGTA, HSDL2, OPCML, TIAL1, RBM18, COPS8, SPOP, SIAH1, TXLNA, BAG3, MXRA7, WSCD2, LYRM1, EEA1, BDNF, PID1, PPP1R3A, DKK2, SRA1, SPTLC2, CPVL, CAMK1D, UCK1, METTL1, HPSE, ASPH, KAT2B, PRRT2, RAB23, CRK, PPM1L, RAB24, CCL28, EPHB2, ING1, CAVIN1, COMMD7, RAB3C, LSM3, SPDEF, CEP76, GNAI1, CKAP2, IL6, MICU2, TPD52L2, VTI1A, ACBD4, NRBF2, RAB1A, MRAP2, ERO1B, DNAI1, UBE2S, GP1BB, PHB2, HSPA9, PPBP, ACSS2, PURB, LRTM2, KIFAP3, LCMT1, CLINT1, TIA1, GRB14, NDEL1, BEX5, TSN, NPLOC4, SRRT, TYK2, FCAMR, ELP1, REPS2, GRB7, PSMC3IP, BPNT1, HSD17B10, EMC2, TTPAL, DPP7, NEIL1, ASAP3, HYOU1, LSAMP, CHP1, RAD1, ZAP70, AIM2, XPNPEP1, MSI2, OXSM, LIMD2, TPT1, CLIC1, ZC3H12A, HMOX2, BPIFA1, ULK3, SAR1A, ANAPC10, HDAC2, RBM17, CCN2, SRC, HMGB3, PELO, EPOR, ADA, TNFRSF8, MYSM1, PAK6, RGS16, CHD1L, ARNT, BAG2, MAX, ADAT2, EIF3J, VSIG1, GGA3, TLN2, KCNRG, GGPS1, DGKB, RBMS1, PARK7, SNX11, STX17, EXD1
